Source: Rummagene, which extracts columns of genes from supplementary tables. Genes are given as human symbols even where the study used another organism, and not in the table's order.

Genes (7): GPAM, ELOVL6, DGAT1, SCD, FASN, ELOVL4, TRIM56
Column: jci-134-166149-s277.pdf-0-Unnamed_7; jci-134-166149-s277.pdf-0-Unnamed_9

Genes (5): SCD, DGAT2, GPAM, ELOVL1, ELOVL6
Column: jci-134-166149-s278.xlsx-Fig_6K-Unnamed_0

Paper: PMC10904058
